Paper: PMC12390769 (part 8 of 23)
Gene lists read by software from the paper's tables and supplementary files (Rummagene). Names were converted to human gene symbols, whatever the organism studied; row order is not kept.

Column: CTM2-15-e70449-s002.xlsx-Table_S17-Unnamed_84
Genes (202): LZIC, CAMK4, SPTB, C1QBP, PDHA1, CKMT1B, LRPAP1, AK4, CPSF7, PEPD, USP14, DLAT, CA4, FLOT1, ALDH9A1, DMTN, TUFM, ERP29, NLN, GATD1, SDSL, DNAJA3, HDGFL3, DKC1, SULT4A1, TUBA8, ACYP2, RPS3A, YARS1, LRRC4B, GRK5, ARHGEF2, ATP5PO, ACADVL, BAG3, IDH3A, FIBP, CAMKV, PCCA, ASTN1, NRGN, NOMO1, TXNDC17, SORCS2, ACTR1B, HAPLN1, STK11, ATP6V1F, PAK1, PDCD6IP, FAAH, CDC42BPB, NDRG1, NUDCD3, SYT2, CORO7, GUCY1A2, UBA1, PSMA1, ME2, NME1, HP1BP3, HACL2, PCYT1A, CIAO1, NCALD, PAFAH1B3, PEX5L, PHB1, DENND5B, GLG1, EPHA4, LGALS1, NDUFA12, MECR, ERO1A, EPN2, PHB2, NDUFS5, KARS1, CAMK2D, DHRS7B, TUBB6, NIPSNAP1, CCAR1, DPM1, CNPY3, ATP5F1A, GLYR1, DPYSL5, CUL4B, OPALIN, FCSK, COMMD5, ETFB, VPS26C, RPL13, PIP4K2B, RFTN1, PC, ALS2, AKAP1, NDUFS6, FLOT2, IGSF1, LDHB, HADHA, ASPA, EEF2, PTRHD1, RAB8B, RPS20, ETFA, AGRN, ME3, ERP44, SPR, ACOT13, MRPL4, HPCA, COTL1, RABGGTA, HPCAL4, PHYHIPL, COQ10B, WDR82, PRR36, DGKQ, DNAJB2, AGK, ALDOC, SYNJ1, DOCK3, GORASP2, UQCRFS1, ITSN2, HPCAL1, DPYSL2, RPL15, SRSF4, GNG10, PGM2L1, SDHA, GNAS, DPYSL3, TPP2, APOL2, EXOC6, API5, SCAMP4, CHGB, NLRC3, PTGDS, NDUFA6, RBM39, OPCML, CLVS2, HYOU1, TMX3, MDH2, AUP1, FRY, ALG2, SCARB2, HARS1, MTURN, VSNL1, CLDN11, PRDX5, PRKCE, CPT1A, TAGLN2, UQCRC1, CRYM, LDHA, EFHD1, DHRS7, ACTN2, VPS50, NUTF2, GDE1, PDE1A, PACS1, KATNAL1, TMED8, ATP8A1, NAPG, RPL23A, GRIA1, ELP3, MSN, CYB5R1, ACAA2, GNA11, RAB8A, SNRNP200, RNF214, AUH, MPP2, PANK4, SYN3, HAPLN4

Column: CTM2-15-e70449-s002.xlsx-Table_S17-Unnamed_91
Genes (163): SUB1, RAN, CSNK1G3, EIF3G, ATP1A1, ACAA2, DOCK4, ITPR1, NLRC3, RYR2, ELP3, ATAD3A, LGALS1, DENND5B, MICAL3, TUFM, GRK5, PPP1R3F, ACTN1, NDUFB4, NTNG2, EIF5B, ARHGEF2, CPNE2, IDH3B, PIK3R1, ITPA, KHDRBS1, CRTC1, CLVS2, SNAPIN, AUP1, GATM, CBX5, PSMC5, VARS1, SHISA7, ACTN2, ATP5PO, PFAS, TMEM65, ERP29, GOLPH3, OSBP, TAGLN3, SPR, HNRNPAB, KHSRP, PYCARD, MCAT, NLN, KATNAL1, RIDA, SORCS2, RTN4IP1, JPT1, WDR45, VPS25, PCDHGC5, NCS1, C1QA, NUDT5, CIAO1, UBA6, AGAP2, CYRIB, PCDH7, NEBL, SNX27, MTURN, PCYT2, WDFY1, NOP58, CRMP1, DKC1, HAPLN4, TRA2B, CCAR1, CHGB, LRRC4B, SULT1A1, RBM39, PHYHIPL, VPS35L, CCT8, ALDH4A1, CTNND2, SDHA, VTN, SEC61A1, CA4, AKAP1, ALDH2, CELF4, AK3, THEMIS, GUCY1A2, PRKCE, XRCC6, AFG3L2, PRPF8, IQSEC3, ALDH5A1, APLP2, ATP8A1, CBARP, VAPB, DGKA, HPCAL4, PIK3R4, L1CAM, PC, CAMK4, RUNDC3A, AP2B1, HID1, PLEC, CLCN4, MYO1C, HSP90AA1, ABHD12, MRPS30, CAND1, PAK3, RASAL1, STX7, MTCH2, LRPPRC, MSN, BPGM, CEND1, ATIC, CSK, ETF1, MPP2, CTNND1, ETFB, RPL26, PLCXD3, PGM2L1, CCT2, PDHA1, PPME1, CMAS, MMAA, WDR82, RNF126, TUBA8, PIP4P2, APOH, LSAMP, BID, CPSF7, PBXIP1, SFXN5, CKMT1B, RCN2, TMOD1, CUL4B, NT5C1A, THTPA, COQ6, GMPPA

Column: CTM2-15-e70449-s002.xlsx-Table_S17-Unnamed_98
Genes (58): CCAR1, VTI1B, RAB11FIP5, GSR, GLG1, MYO5A, PPA2, SYNM, OPTN, ACBD7, CETN2, MYEF2, NAPEPLD, PPM1B, ANXA11, NANS, MBP, PRAF2, LSAMP, CAPRIN1, SEC62, MYH11, NRXN3, BCAS2, CPSF7, BRINP2, DKK3, NME2, NDUFS5, FTH1, CADPS, CNTNAP2, ITPR1, DENND5B, MPP2, ATP8A1, THEM6, GPCPD1, PSME3, RBP1, IDH3G, RAD23B, NTRK2, F3, PFDN1, RPS3, SCN1A, SEPHS1, MRPL13, GRK5, SULT1A1, CDC42BPB, GMFB, HID1, NUDT2, OGDH, COXFA4, ACOX3

Column: CTM2-15-e70449-s002.xlsx-Table_S17-Unnamed_105
Genes (109): SNCG, CDKN1B, OXR1, ACTR3B, PARS2, CPT1A, COPA, PPP1R9B, PGM1, CFB, ABHD14B, RPL13, MAP2, AP2B1, RCN2, PAK3, ARHGAP35, GNA13, PCDH1, SULT4A1, CTNNA1, HPCAL4, MAPRE2, PLCB1, CAMK4, HPCA, HGS, INPP5K, CTSB, PDK3, CD99L2, EPN1, VCP, PIN1, NDEL1, TPP2, CNOT1, EIF5B, UBE2Q1, PLEC, RPS20, FLNB, RPS19, EIF4A1, CAPN2, ERC2, HPCAL1, AGAP1, UBXN4, PML, RASGRF2, RPS6KA2, TAGLN2, ST13, KCNQ2, CLVS2, ACOX3, FCSK, MSN, PYGB, PHKB, PDE4D, SEC23IP, SEC61B, ANXA4, YWHAZ, VDAC2, HSP90AB1, GBP1, FABP5, GPCPD1, G6PD, GSR, BCAP29, WDR45, GNAI2, MAP1A, HEPACAM, TGFBI, ICAM5, ATP2C1, CPNE6, CNRIP1, GPX1, NDUFA2, DTNA, CCT4, GATM, ACSL3, LGALS3, ARHGEF2, MARK2, AUP1, SORD, NCLN, ACBD7, ADD3, GUCY1A2, CEP170B, GRK5, SAMM50, PTMS, NLRC3, JPT1, NBEA, DNAJB2, RPL15, SYNPO, ANXA1

Column: CTM2-15-e70449-s002.xlsx-Table_S17-Unnamed_112
Genes (81): SCN1A, ARHGEF2, VPS45, DGKA, HGS, ALG2, COMMD1, TSNAX, THEMIS, TIPRL, MAP4, CYC1, CEP170B, PLPPR2, DMTN, WDR82, SORD, SPR, GRK5, RPL36AL, TAGLN2, SLC17A6, CBARP, NUDCD3, HSP90AB1, SGPL1, STIM1, NCEH1, CACNG3, ACAT2, PYGB, COQ10B, MGST1, PTPN23, SV2B, BPNT1, SKIC2, MAP1A, PBDC1, ACOX3, PPP1R9B, SFXN3, PLPP3, DGLUCY, PRKDC, AP2S1, TXNDC5, UBA52, CNTNAP4, TTYH1, PDHA1, EPN1, NOLC1, RCN2, CADM3, PYCARD, ADCY2, VWA5A, TIMCC, UQCR10, ERC1, FIG4, MCAT, GSTO1, DKC1, EFTUD2, APBB1, GPCPD1, MRPL23, CUL1, MARK2, MCFD2, TECPR2, ARHGAP44, SNCG, TMEM167A, CHGB, ENSA, HNRNPA0, PIP4K2B, SHANK1

Column: CTM2-15-e70449-s002.xlsx-Table_S17-Unnamed_119
Genes (388): MYL6B, QKI, HSPA9, ANP32A, ITPKA, ACO1, NPM1, NDUFV1, ETFA, FAM3C, ACOX1, OPCML, PHF24, ACSL6, STXBP5, RTN1, CPNE5, PACSIN1, GPM6A, TOMM40L, PHB1, RNH1, GAA, PIP5K1C, RAB3D, JPT1, ALAD, H4C2, PRKCB, PPP2CA, HSPA5, UQCRH, PPP1R9B, PRDX5, PPP1CC, GNAI1, TXN, H1-0, RAB3C, PDHB, MAPK3, ARHGAP35, MACROH2A1, GDA, YWHAZ, NDUFA8, APOE, GMFB, ABHD11, NUDT14, PGM2L1, SNCG, RPS20, HGS, LMNB2, EIF3A, GNG2, CHRM1, KCNAB2, FLNB, ARPC3, SEC61B, AGAP2, SYN2, SYT2, LNPK, DNAJB1, ANK1, ANXA6, GIT1, MAPK1, CDH13, RAB1A, PAK1, IDH1, CNRIP1, AP2B1, CPT2, GPRIN1, PPP1R14A, APBB1, DMTN, NUMBL, PSD3, ACAA2, USP9X, ATP6V1C1, CRYM, GRIA2, ATP6V1H, CPNE1, ST13, EIF4H, LAP3, DENND5B, DDB1, SEPTIN3, RPL13, PIP4K2B, PPP2R1A, CYC1, MAP2K1, HAPLN4, FN3K, G6PD, MTMR9, CRTAC1, ANLN, NECAB2, DLG2, SIRPA, CLTC, RPL35A, ATP6V1A, PABPC1, TARS1, EPB41L1, MPP2, NUDT3, MAP2, GPD1, TFAM, PLPBP, TPR, EPB41L3, NAPB, SEPTIN11, PPA1, PTPRN, DNAJA3, AP3B2, CNTN2, GRHPR, ATP6V1E1, ARFGEF1, TGM2, PTPN11, ATAD3A, LY6H, NPTX1, RHOT1, FABP3, ELMO1, PEPD, NAPG, NRXN1, PRKACB, UQCRC2, SEC61A1, SLC4A10, PCCB, BCAT1, CEP170B, ACADSB, RAE1, CLASP1, ATP6V0D1, NT5DC3, BGN, ATCAY, GDAP1L1, GCLC, DDAH2, WBP2, DNAJC5, ABHD14B, RTN3, CNR1, PTGES2, SCAMP1, ADAM22, SLC30A3, GPI, RUVBL1, LRRC4B, NACA, ITPR1, CRIP2, GNAI2, STX7, MAPRE2, ZYX, DDX6, ADD1, PALM, AAK1, CAND2, SYT1, AHNAK2, HARS1, NDUFS1, TRAP1, NSF, GSPT1, NCAM1, WIPI2, EHD3, USP5, ELOC, NDUFS8, PDHA1, CNTN1, HEBP2, RPS16, OXR1, ILF2, APMAP, NDUFA12, GNB2, STUM, TSLIG3B, CMPK1, SPARCL1, OGA, OPHN1, NONO, PPP1R3F, DPP6, MAL2, ACTR3, PACS1, RPSA, SGSM1, GPX4, CAMK2D, FH, NQO1, CLCC1, NDUFV2, PTK2B, SFXN3, RAP1GAP, IQSEC1, THEMIS, CAMKV, TRIM28, ALDH1A1, SLC8A2, CA4, DDX39B, CRMP1, ILF3, IDH3B, AIMP1, UCHL1, NRXN3, AP2M1, EEF1D, GNAO1, SHISA7, SYNGR3, ATP6V0A1, TXNL1, EIF5, SART3, ERP29, DHX9, DBNL, PRRT2, H1-10, FAM120A, HNRNPU, IST1, FLOT1, ARHGEF6, SYNPO, HDHD2, ATP5PB, AMPH, NASP, DDT, SOD3, CFL2, HNRNPM, RLBP1, LONP1, MINK1, CDC42, BRINP2, UQCRC1, SLC12A5, CORO1A, LRRC7, PIN1, AGRN, TMX3, TRAPPC11, CACNA2D1, ME3, BASP1, PAK3, ADK, FTO, VPS26B, DNM1, AKAP12, HID1, PMP2, GRK5, RAB3A, CNOT1, NCAM2, SYN1, CAMSAP3, CCDC6, SNU13, TJP2, PPT1, RAP2A, LGI1, EPN1, KCNA2, MARK2, DNAJC6, PRKDC, DAG1, DLG4, PYGM, SYNGAP1, MAP2K4, CPNE8, ATP2B4, ETFB, ACTN2, SH3GL3, DPP10, PCMT1, ERP44, GMPPA, TTC1, ASS1, RECQL, ABHD10, WDR7, NPTN, FABP7, ACTR2, PVALB, ACTR3B, SCN3B, KIAA1671, CHL1, PCCA, TIPRL, PPP3CB, HNRNPH1, VARS1, PCBP1, FHL1, VGF, TBC1D24, ELAVL1, ECI2, SEPTIN5, DDX17, COPS4, HNRNPD, NDUFB11, SYNPR, MAG, PRKCG, CPLX2, SH3GL2, AP2A2, TMX1, MARCKS, TAGLN2, BSN, CDC50A, SYN3, PGRMC1, PGK1, FBXL16, ATL1, HADHA, BAIAP2, PDE2A, HSPA4L, ATP5PO, CORO1B, HSP90AB1, SCN2A, CTNND2, SLC6A11, LRPPRC, SLC17A7, GCDH, SV2A

Column: CTM2-15-e70449-s002.xlsx-Table_S17-Unnamed_126
Genes (331): POLR2B, RCN2, NME2, ERP44, VGF, PSD3, PKM, TMEM121B, WDR82, DST, NCAM2, PLXNA1, FAM3C, CCT4, PPM1F, CDC50A, SYN3, ALDH1A1, NPEPL1, RTN1, DMTN, NADK2, TMEM167A, TMX3, INA, CTTN, KIF5B, LONP1, LRPPRC, MICOS13, CCDC136, TMT1A, DPP6, ACP1, CRIP2, H1-4, VPS26B, PDAP1, AGAP2, SEPTIN2, MARS1, EIF5, SYNGAP1, NDUFS4, PACSIN1, RPL13, MYL6B, MBOAT7, CASKIN1, NDUFA6, NECAB1, DNAJA3, PVALB, OPCML, SLC30A9, NUMBL, MARCKS, EIF3A, ADD1, BSN, ANXA6, FHL1, RHOA, DNAJB2, EIF2S1, ATL1, CORO1A, KIAA1671, HSPA4L, PRKDC, MAP2K1, TAMM41, PRRT2, RAB3A, PRKCE, MARK2, ILF2, HGS, PAFAH1B3, SLC12A5, PALS1, HSPA13, SHISA7, IVD, RHOT1, NDUFV1, KCTD12, RNPEP, CEP170B, SNCG, GNAO1, FAM120A, ABHD10, NRXN1, SLC4A10, VPS35, DBNL, CYC1, GDA, CAMK2D, PTK2B, VPS29, PGM2L1, QKI, WASHC5, ISOC2, MAPK3, CCDC6, MAP6, DGLUCY, SV2A, NAPB, MPP1, CST3, RPS19, LGI1, ATP6V1E1, ATAD3A, AUH, MIMS1, FAHD1, CLASP1, PCDH9, SULT4A1, NES, ACLY, LRRC7, SPATA20, RPS4X, CCAR2, TJP2, HAPLN4, LSAMP, TUBB2A, IST1, DDX39B, PGRMC1, TIMM10, DGKB, ARF4, GNG2, URM1, MYH14, RECQL, IDH1, PCSK1N, TARS1, ACTN2, DDB1, DHX9, P4HB, ARPC2, OGA, CNTN1, MAP4, SYNPO, NCKAP1, SLC17A7, SNRPA1, LGI3, UQCRC2, KCNA2, PAK3, SLC44A2, DMWD, TPP2, PSMD5, PRMT1, AP2B1, NCS1, HNRNPUL2, CTNND2, PSMA2, SCAMP1, STIM1, SYN1, TAGLN2, EPB41L3, TOMM20, TAX1BP1, GPRIN1, USP9X, BAIAP2, IQSEC1, PTGR1, NDUFS3, MRAS, ANP32A, SEPHS1, TRAP1, MCTS1, WDFY1, LARS1, RASGRF2, CFL2, BCAP31, EIF4H, PRKCG, CRMP1, FABP5, EGFR, NUDT3, JPT1, MRPS27, SNX27, SARS1, LMNB2, NRXN3, HNRNPU, GAA, PDHA1, HPCAL4, LRRC75A, IDS, WBP2, CARMIL2, TIMM44, APMAP, CHGB, FBXL16, CDC42, SYT2, HADHA, LNPK, EFTUD2, HSPA9, SLC8A2, ARFGEF2, GRK5, MFN2, NHLRC2, PTPRZ1, PCLO, MAP2, CERS1, RAB3C, PCDH1, COX7A2, OPTN, PDHX, HIP1R, PDHB, FABP3, MAPK1, ACTR3B, ATP5PO, PALM, CRACDL, CNTN2, AKAP12, GRIA2, PRMT8, HSP90AB1, EPHA4, TCP1, ETHE1, SIRPA, TXN, LASP1, SET, ELOC, MAPT, PIP5K1C, FKBP3, CUL1, SGIP1, SCAI, PRDX5, PTPRN2, DPP10, LY6H, STK32C, ARHGEF7, RAP1GAP, PICALM, CYFIP1, CMPK1, HDHD2, BTF3L4, VARS1, UFC1, PPP1R9B, PDXK, PYGM, MOB1B, RABGGTA, EPN1, GPM6A, CAMKV, NCKIPSD, NCAM1, MACF1, ACSL6, ALAD, HID1, TMED2, CNR1, PPT1, YWHAZ, SYNJ1, COPS6, AIMP1, RAB27B, SYNGR3, PEPD, PFDN6, RPS18, ETFA, TMEM35A, COQ10B, KRT16, COTL1, SEC61B, PHF24, PPA1, NECTIN1, CAMK2G, SH3GL3, ITPR1, RAE1, NPTX1, CALR, CA4, PREP, FAH, ASS1, RTN3, KCNAB2, XRCC5, H1-10, AP3B2

Column: CTM2-15-e70449-s002.xlsx-Table_S17-Unnamed_133
Genes (135): NPEPPS, SEPTIN3, GNA11, ME2, S100A1, ACADVL, RNF7, MRPL45, SDSL, HARS1, SYNPO, RTN1, CACNA2D1, AAK1, ME1, CFL2, PNMA8B, HPCAL1, CPLX1, NANS, MSN, PANK4, SKIC3, RPN1, ANXA5, PAK3, RPS20, BLTP3A, CHGB, SV2A, PTPRN, WIPF3, SET, MAP7D1, TCEAL5, CAPRIN1, GGA1, TAGLN2, H2AX, GATM, UBE2F, CD99L2, PNPO, GRK5, GABRB2, RAB11FIP5, ALDH2, STK11, GUCY1A2, PRRT2, PARS2, YWHAZ, PLAA, CAMK4, TFRC, VDAC1, ERC2, DENND5B, SYT1, BZW1, UQCRC2, EPB41L1, MARK2, OXR1, SLC7A14, DAG1, KHDRBS1, CLU, GPRIN1, IDH1, LRRC7, CNTNAP4, NUMBL, MPP2, BRINP2, SNCG, BSN, SIRPA, EPN1, DMTN, G6PD, MARCKS, SAFB, HSP90AB1, HADHA, TOMM40L, TGM2, CEP170B, VGF, NCS1, ARHGEF2, CFB, MRPS9, CCAR1, TXNRD1, PCLO, HGS, EHD1, ACTN2, SYN3, PICALM, SERINC1, CHMP4B, HNRNPK, VSNL1, DAGLA, LSM7, CD47, ATAT1, GSPT1, MAP1A, CST3, RAPGEF4, RAB3A, KHSRP, KRT16, HDHD2, STIM1, PLEC, PDHA1, ANXA1, RBM14, PLCD1, ARF4, LYNX1, TUBB, S100A6, NDUFS7, WDR45, PHYHIPL, AUP1, AKT1, TMEM65, MLF2, ERP44

Column: CTM2-15-e70449-s002.xlsx-Table_S17-Unnamed_140
Genes (146): ACAA2, VPS26A, NOLC1, DGKQ, GPCPD1, TMED8, SPTB, ICAM1, NCK2, VAC14, CPNE6, FRY, DAGLA, ASS1, ABCA2, UBE2M, PBDC1, PRDX6, CDC50A, PIP4K2B, PDE1A, UGP2, ELP3, CPPED1, CAND2, ALDH5A1, CORO1A, CDH13, PEX19, SEPTIN7, ANP32B, CRYM, CORO1B, SEMA4D, CCAR1, CC2D1A, DNAJB2, HAPLN1, VPS18, PAK3, MRPL13, UQCRC2, AUH, ALDH6A1, CPNE2, TECPR2, CLTB, ERP44, ATP6V1H, RPSA, RELCH, CTNNB1, SEC24C, PLEC, HAPLN4, DCXR, VGF, COX20, EPN1, ANXA6, VTN, CFB, CZIB, DDAH1, OGDH, LTA4H, H2AX, LRRC4B, BABAM2, PTK2B, CRTAC1, AFDN, DMXL2, NRXN3, NOP58, SLC32A1, ATP6V0D1, ELAVL1, CKMT1B, MCTS1, RAB21, CAMK4, FABP5, RECQL, RAB27B, SHANK3, TOMM40, DENND5B, LSAMP, HADHB, ACOT13, NUDCD3, COX5A, AUP1, PDHA1, ACADVL, MECR, GATM, ACTR3B, HBD, TNPO2, EPB41L2, SYT12, PLAA, PITHD1, ACTR3, CLINT1, NEGR1, DGKB, VPS13D, GMPS, IPO9, SYNPO, RBP1, SLC30A9, PCSK1N, ACP1, APOE, CTNNA1, TFAM, ATP6V0A1, NLRC3, RPS4X, SCAMP4, HNRNPUL2, HGS, MARK2, ARFGEF3, PTPRK, PYGB, WDR7, BSN, NECAB2, SUCLA2, FASTKD2, RABL2B, PFAS, GNA11, USP14, SCN1B, ESD, UQCRC1, TERF2IP, ALDH2, PFDN1, LY6H

Column: CTM2-15-e70449-s002.xlsx-Table_S17-Unnamed_147
Genes (291): PPT1, CLIC4, AKR1A1, AK5, PLCD1, FN3K, VCL, NPTX1, SEPTIN2, BKGD, HAPLN2, CAPNS1, HBG1, SV2B, TMEM121B, HYCC2, PLEC, PRKCG, CAMK2D, FSD1, DNAJA1, GPRIN1, ALDH7A1, RPS18, KRT16, ROGDI, ADGRL1, CORO1A, PSME2, RPL7, WDR82, CRYL1, ATP8A1, ATP5PO, EPN1, MECP2, CNR1, FARSB, STIM1, SYT1, EPHA4, IGSF21, CPT2, ARHGEF7, MSN, TBC1D24, SNCA, ALB, RTN3, KCNA2, VPS26A, LZIC, PIP5K1C, PBXIP1, SYN2, HNRNPA1, ATP6V1A, CSNK1G3, RBM4, GNA13, HPRT1, RAB3A, FGF1, RPL13, PSAT1, MRPL13, CAMKV, FLOT1, FNTA, NAE1, SCO1, CLTC, NCOA7, TF, PYGM, MPP1, SEC14L2, XRCC6, NUMBL, AGRN, FLNB, RBSN, ATP6V0D1, RPL6, GAA, PLCB1, TJP2, TLN2, LLGL1, RNH1, ACAA2, PGM2L1, SNCG, PMP2, GALM, VCAN, PCCA, COPS2, TOP2B, LGI3, PRKDC, PPP3CB, ITGB1, QKI, NECAB2, AP2B1, PTPRK, GCLC, CHGB, A2M, ATP6V1H, RAB3C, CLVS2, DPP10, ACTR1B, CD44, AP2A1, OPA1, ARHGEF2, USP10, CAND1, SCAMP4, SEPTIN3, ANKFY1, MADD, GSN, NRXN3, PIP4K2B, CNRIP1, SYNGR3, FLOT2, ACTN2, SHISA7, CA4, ERP44, SLC4A10, OPCML, PGRMC1, DGKB, PDIA4, DIP2B, RPL26, SYN1, FDPS, SHANK3, KATNAL1, DMTN, CP, ANKS1B, PPA1, DPP6, OGA, LY6H, LGI1, GATM, TOMM5, FABP5, NSF, MAP2, DMXL2, SH3GL3, TKT, RPTOR, VSNL1, PLXNC1, ASS1, NEFL, HID1, PCMT1, EZR, PRDX6, SFPQ, UGP2, CYB5R2, DLG4, DPYSL4, TPRG1L, DOCK4, AP3D1, NCS1, NEFH, LMNB2, ACO1, PACSIN1, MACROH2A1, VTA1, NME2, PCLO, RPS23, SNAP91, CRK, SCN3B, HCFC1, ACAN, INPP4A, SYT2, CPPED1, AHNAK, ITPR1, LRRC4B, GDA, CARM1, RAB1A, ACSL6, PTGR2, CAPN2, GRIA2, ANXA5, CAMK4, SYN3, GRHPR, ACTN1, SYNPO, EPB41L2, PLXNA1, DENND5B, CORO1B, PGLS, SYNGAP1, TRIM28, RIDA, LDHB, PRKCE, APMAP, PHGDH, NEFM, SYNJ1, TNC, CD38, NT5DC3, DHX9, USP14, MYH14, ALDH1A1, TTC7B, ALDH9A1, ST13, WDR44, TLN1, GLS, DDAH2, UBE2Q1, KDSR, HNRNPU, DGKQ, HSPB8, ANXA1, CPT1A, TAGLN2, HADHA, PAK1, ATCAY, SH3GLB2, PRDX1, ITPKA, IDH1, AP2M1, WDR7, PDE2A, CAP2, GFAP, NECTIN1, COPB1, ZYX, CNPY3, HP, HADHB, HPCA, ARL6, VARS1, PDE1B, ACAP2, DNM1, TPP2, FUBP1, CCAR2, RDX, ATP6V1C1, VIM, ANXA2, CDC42BPB, GPCPD1, FECH, ENPP6, PTK2B, PRKCB, GTF2I, BAIAP2, ACTR3B, CRYM, EHD3

Column: CTM2-15-e70449-s002.xlsx-Table_S17-Unnamed_154
Genes (205): MAPT, CKMT1B, CPM, PEX5L, UQCRC1, OGDHL, NDUFC2, SLC25A25, TPP2, NUBPL, CRYM, DGLUCY, PAK1, EIF4A2, HAPLN4, RHEB, RALY, MTURN, CAPZA2, TMEM160, GNAQ, NPTXR, HNRNPM, VPS28, LARP6, AP2B1, SEC62, ME3, ACAN, BIN1, AQP1, COX6C, ACAA2, CDC42BPB, DNPH1, GNAS, RHBDD2, CHCHD3, GARS1, SMS, SH3GL3, DAGLB, DHRS7, H2BC7, HIBCH, AHCYL1, PCBP2, HERC1, SVIP, COPS3, KCNMA1, EIF2A, LASP1, FAAH, ATOX1, STRADA, WDR44, PITHD1, RAB1A, IGSF8, FAHD1, DPYSL3, BZW1, CLCC1, PRRT2, OGDH, SLC3A2, HECW2, PHYHIPL, GUCY1A2, PTPRN, CEND1, ME2, VCP, NDUFS3, TSC1, ANXA1, HADHB, CPT1A, PGLS, GABRB2, FAM169A, CRTC1, SNAPIN, ACOT13, PRNP, LRSAM1, RPL18A, SLC8A2, PPFIA3, GON7, MLC1, ABI1, MINK1, NDUFS5, LRRC59, ATP1B1, LPP, NAPEPLD, SH3BGRL2, CRMP1, AKT3, HSPA4L, PLTP, NDUFA12, SYN1, GIT2, AP1B1, CALB1, SUCLA2, TPI1, NECTIN1, PSMC5, TMX1, PHKA1, NDUFV1, STOML2, SFXN1, WIPI2, NDUFS6, COPZ1, EPRS1, LAMTOR5, ACADVL, ABHD11, BCAT1, NUTF2, HMGCS1, AGRN, PSMA5, MAGI3, SYT1, LY6H, TMEM263, CD200, MTMR2, IARS2, CAMK2D, ERGIC1, NUMBL, CS, ACSL6, PCDH9, H2AZ2, UBE2E2, CRACDL, ALDH2, RAP1GAP2, UCHL3, KIF5B, AGAP2, PLXNA4, ALDOA, LIMS1, ACO2, DNAJB4, STXBP1, PTPRK, APP, HPCA, ARFGEF1, ATP5F1A, SRSF2, PRKCSH, HCN2, SCG3, PLCB1, EEF2, LIMK1, NECAB2, NDUFB10, ATP1B3, GHITM, CLYBL, LRPPRC, CAMK4, GLUL, GAB1, FSCN1, RAB22A, CAP2, ADGRB3, DLGAP3, SYT2, CSNK1E, OPHN1, ECSIT, ATRN, ATP1A1, BCKDHA, PPM1H, PC, C2CD2L, RASGRF2, HNRNPD, LONP1, CDS2, THOP1, PEA15, OMG, EHD3, CAPNS1, RPLP0, GSK3B, CD82

Column: CTM2-15-e70449-s002.xlsx-Table_S17-Unnamed_161
Genes (262): NDUFS3, PI4KA, CZIB, DDX39B, HAPLN2, UQCRFS1, ELAVL3, APOL2, COX4I1, CELF1, ALAD, MAP4, NDUFV1, HEBP1, LRRC40, HYOU1, SIRT2, ACTR1B, PTPRD, TMEM126A, SEPTIN7, H2AZ2, PHB1, SPTBN2, CNN3, SLC7A8, ADD3, PSAT1, PAFAH1B2, GUCY1A2, GPRC5B, ATP6V0D1, JAM3, BIN1, SDR39U1, TM7SF2, OPALIN, APBA1, IMMT, PLEKHB1, RASGRF2, SMAP2, PEA15, AK4, ALCAM, DKK3, LAMTOR5, ACOT13, OPHN1, DNM1L, DECR1, TCAF1, HAPLN1, CD81, MOG, GABRB2, PHKA1, DYNC1I2, PDIA4, NRGN, GLUL, ATP6V1H, NDUFA6, CABP1, NFASC, RPH3A, ARHGAP26, ABLIM3, LRP1, H2BC7, SNRPB, TPP1, GDE1, SYNJ1, S100A6, AQP1, NAPG, ELMO2, DNAJB4, PHB2, MYO18A, DLAT, AKR7A2, CNP, PHYHIPL, EEF2, AP1B1, MECR, HNRNPU, SLC2A13, DBN1, PLCB1, CAP2, PHGDH, NDUFS5, NIPSNAP2, PCP4, NECAB2, NUDCD2, HSPA2, PTPRK, PITPNB, NAPEPLD, DDT, HEPACAM, NRCAM, VCAN, PSMB7, NSF, FN3K, NDUFA12, CKMT1B, TNPO3, ASPA, CALR, TUBA8, ATP5F1A, CRYM, EPRS1, MAG, CD82, NCALD, HAPLN4, L1CAM, BAALC, RAB22A, SLC32A1, LIPE, CRYAB, CLDN11, SELENBP1, WDR44, CYB5R2, QKI, PPM1H, NDUFA7, LETMD1, SCO1, PON2, GSPT1, SULT4A1, DPYSL2, ATP6V1A, GPD2, ACAD8, CBR1, NTNG2, SEPTIN4, STMN1, VPS28, PRXL2A, CPM, PIP4K2B, OMG, CNTN1, CEND1, TUBA3C, TMX3, ME2, FSCN1, SYT2, ETFDH, HPCA, ACO2, CUL4B, SRI, STX12, NUMA1, PTGDS, SLC25A13, UBFD1, ETFB, FDXR, STX17, ATP6V1F, PRR36, INPP4A, ROCK2, ESYT1, RAB3GAP2, HINT3, PDCD6IP, NPTXR, NDUFS6, CSRP1, GNA13, ME3, PPFIA3, ITFG1, LHPP, PC, UBA6, CDC42BPB, GRIA1, DLD, PSMD12, CAMK4, CPT1A, CA4, AUH, SFXN1, MRI1, DPYSL5, SBDS, HNRNPAB, RPL18A, REEP5, GHITM, SPTBN4, PEX5L, NDUFS2, PAFAH1B3, GNA11, URM1, NUTF2, MAP2, MLF2, PPP6R3, UQCRC2, DDAH2, YARS1, CORO7, MTURN, RHOA, MLC1, RDH14, HSPB1, LLGL1, HACL2, CAMLG, LRPPRC, EPN2, CIAO1, VSNL1, CYB5R1, CADM1, ZYX, ATP5PO, BCKDHA, FLOT2, DLGAP2, HSPA8, EFHD1, ACADVL, MECP2, C2CD2L, TTC7B, ASTN1, CADPS, FAAH, MAP4K4, CHN1, AKR1A1, GNAS, ERMN, APP, DHRS7B, DPYSL3, PHF24, UQCRC1, HIBCH, OGDH

Column: CTM2-15-e70449-s002.xlsx-Table_S17-Unnamed_168
Genes (274): PLEKHB1, CLIC4, IRGQ, C2CD2, RASGRF2, COXFA4, DNPH1, ADAP1, TXNDC17, LAP3, BCKDHA, CEND1, TRA2B, BKGD, SUGP2, PAK3, PCYOX1L, REEP5, RPS26, MYO1D, SULT1A1, DPP10, APMAP, SRR, TAGLN3, CPT1A, NDUFA7, TUBA8, TRIM28, CRMP1, CDV3, UBA6, NLN, AGPS, PCDHGC5, NDUFB4, ATP1A2, CRYAB, CD9, AMER2, VIM, NIPSNAP2, ATIC, NEBL, USP14, ELP3, CNP, HERC1, CNDP2, ATP1A1, PRKCSH, AKR1A1, CDC42BPB, SNRPD1, IMMT, PSMC3, MVP, PAK2, C1QA, ALDH5A1, IQGAP1, TM9SF2, BCAS1, PLCB1, NTM, NUDT5, ACSL6, PRRT1, STXBP3, LONP1, PSMC5, NDUFB9, SLC4A10, VAT1, CMAS, MTCH2, KIF5B, BAALC, COX4I1, ACY1, IGSF8, MTURN, CRTC1, SVIP, UCHL3, VPS25, PHKA1, PPFIA3, OGDH, HEBP1, PGLS, FAHD1, NDUFB5, H3-3A, HIP1, PRPF8, GUCY1A2, NDUFB11, CCT5, PRXL2A, G6PD, NDUFV1, DLD, MTMR2, AHCYL1, PIP4K2A, PTPRK, STMN1, PNP, SYAP1, AMBP, CAMKK2, LSAMP, L1CAM, ANXA11, C11orf68, NONO, EDIL3, STAMBPL1, REXO2, THOP1, OSGEP, NEO1, JPT1, MECR, RFK, SLC3A2, MAP2, CAMK1, ACTN2, CAMLG, PTGES3, VPS35L, NPTXR, AK3, HRAS, CRYM, OPALIN, AP3B2, CS, ELAVL1, SDHA, NDUFA12, SLC8A1, SNRPA1, BID, ERMN, GAD2, ACSF2, LRPPRC, COX6C, SLC2A13, GSN, PHYHIPL, APOH, PC, SACM1L, PPP1R12C, XRCC6, GLUL, FSCN1, UQCRC1, SNAPIN, AGAP2, UBL4A, JAM3, ZMPSTE24, NUTF2, MRPS22, HNRNPAB, NNT, CIAO2B, BRSK1, PTPRE, ATP2B2, RTN4IP1, PDXP, RNASET2, GPD2, TUFM, H1-10, PHGDH, HNRNPU, CYB5R2, CHM, CCT2, ATP2A2, GUCY1B1, CPM, NDUFB7, HAPLN2, H2BC7, NDUFS5, CUTA, HNRNPM, PLXNA4, RAB22A, SBDS, GABRB2, ASPA, C2CD2L, SIRT2, SNX1, LANCL2, NUMA1, CBX5, DLAT, AP3S2, SNX6, UBE2D1, RPE, NCEH1, ERMP1, EIF4A1, ALDH2, BIN1, SEPTIN10, HSPA2, SEPTIN4, GNAQ, APP, KCNC1, TMEM65, PUDP, TPI1, MRPS30, TMOD1, VAPB, GPR37L1, IDH2, DPYSL2, GDAP1, NECAP1, ESYT1, PGAM2, NFASC, CLCN4, SUPT16H, RPH3A, TRAPPC5, DYNC1I2, SLC25A4, PKM, HAPLN4, GIT2, HID1, MAG, WDR44, CD44, MOG, PPIA, OMG, RASAL1, PLBD2, CDH13, VWF, P2RX7, CTNND1, UQCRFS1, TMEM126A, SPOCK1, MECP2, H2AZ2, LIN7C, RACK1, NAPEPLD, H4C2, PPME1, CARNS1, LRP1, CNTNAP2, PHF24, CHMP5, AK1

Column: CTM2-15-e70449-s002.xlsx-Table_S17-Unnamed_175
Genes (127): GAB1, SNX6, PA2G4, PLIN3, USP14, C1QA, MAG, CD82, PIP4K2A, USP8, ANLN, PABPC1, CADM4, ATP2B4, NAT14, PARK7, CNP, LLGL1, SORBS2, DPP10, HNRNPAB, SEPTIN4, JAM3, SF3B2, FLNB, AMER2, ATP2A2, BIN1, TMED2, RACK1, CDC42BPB, SEPTIN10, OMG, HAPLN2, NDUFB7, AHNAK2, HSPA2, INPP4A, PLP1, KIF5B, PSMD2, VPS35, PPA1, RCN2, RBM4, AKR1A1, ADCY2, TSTD1, CPNE5, RAB33A, PHF24, AMBP, PSMA3, CLIC4, L1CAM, ABCF3, TBC1D24, ENPP6, SRGAP2, THY1, HSPA8, RBP1, ERMN, SIRT2, KCTD12, BCKDHA, H1-10, SNAPIN, CHM, THEM6, SCAMP1, SEC62, UBL4A, H2AZ2, MBP, PHGDH, BORCS5, KPNB1, TJP1, PPP3CA, PRKAR1A, STX1A, LSAMP, VAT1L, LRRC57, ELOB, TRIM28, PLEKHB1, PMP2, CTBP1, PHYHIPL, HNRNPC, RPS23, SHANK3, PALLD, LETMD1, SLC6A17, PPP1R9B, RUSF1, IDH1, COL6A1, VTI1B, RPLP1, EFHD1, LANCL2, SNX12, DLGAP2, PLXNA4, ADD3, RPE, H3-3A, PTPRD, HID1, PRXL2A, VAT1, HNRNPLL, PPA2, CEP170, RPS26, BCAS1, CNTN2, UBFD1, ITPKA, APOB, HTT, PPP2R5D, UBA2

Column: CTM2-15-e70449-s002.xlsx-Table_S17-Unnamed_182
Genes (88): OGDH, SEPTIN4, PSMD12, RABL6, ESYT1, EPN1, COPA, PAK3, CSRP1, JPT1, ARHGAP35, SLC3A2, MTARC2, CRACDL, MMAB, PC, RPL18A, NADK2, HAPLN2, LDHD, CACNA1E, NCLN, NHERF1, AGAP1, GHITM, HSPA2, ENOPH1, CANX, RPL5, GLO1, MAPRE2, ADCY5, CNBP, RASGRF1, STRAP, SCAI, ACSS2, GUCY1A2, RAB22A, SACM1L, APBA1, CCT2, LCMT1, RAB3GAP2, ADAP1, STMN1, MBP, PPP2R5D, HACD3, APP, GLUL, WDR44, HINT3, HMGCS1, TNPO3, CCZ1, FSD1, CTSB, REXO2, AKT3, HSPH1, GBP1, VDAC2, DPYSL3, LGALS3, TTC7B, CAMKK1, ATP2B2, OPALIN, RNASET2, LYNX1, SHANK2, SYAP1, CPT1A, BIN1, CYP51A1, MRPL4, DHRS7, FKBP8, ERMN, PLPPR4, RHBDD2, VCAN, LRP1, USP8, HINT1, DAGLB, CNTNAP2

Column: CTM2-15-e70449-s002.xlsx-Table_S17-Unnamed_189
Genes (120): LANCL2, NDUFS2, NUTF2, DENR, RPS26, CCDC93, APCS, RAB22A, CHRM1, NCEH1, GUCY1A2, SLC25A4, APRT, CYB5R2, LRPPRC, IDH1, NDUFV1, PYGM, PGLS, CHORDC1, CNTNAP2, ALKBH4, APMAP, DYNC1LI2, APOO, DCUN1D3, SNRPD2, PHF24, PSMD7, PSME1, UQCR10, TMED4, ISLR2, ERBIN, GHITM, MTARC2, LONP1, MAPRE2, SLC25A12, DPYSL3, HEBP1, VDAC2, CUL1, PIP4K2B, GOLGA7, MAP1B, FASTKD2, ATP2B1, OGDH, PTGDS, JAM3, FSCN1, CAP2, ABLIM3, ATP2B2, BIN1, STMN1, PLCB1, FUS, DIP2C, SLC3A2, MAP4, SEPTIN4, WDR7, DGLUCY, HTT, GLOD4, CRYAB, ELMO2, PAFAH1B3, LRP1, POLR2H, FKBP8, TJP2, KPNB1, EIF4A1, ABHD17B, H1-10, CXADR, PSMA2, NPTXR, MAP1A, CCDC91, ANXA11, CDC42BPB, RUFY3, THEMIS, BCAS1, TMED2, VPS35, PGAM2, RAD23B, MECR, MYO5A, GSTO1, PDE4D, LPGAT1, TPPP3, WNK1, ITPR1, IDH2, GABRB2, SIRT2, PPFIA4, SLC4A10, LIPE, STX6, TP53RK, WDR44, CYC1, L1CAM, MRPL19, CNPY2, PLXNA4, FBXL20, DHRS7, DNM1L, CD47, SFXN1, PC

Column: CTM2-15-e70449-s002.xlsx-Table_S17-Unnamed_196
Genes (299): SLC6A11, PHKA1, LDHA, SNCG, FAHD1, RPS14, HEPACAM, MPP2, KBTBD11, CYC1, SNX5, PRKCB, ARHGAP35, NDUFA13, OPTN, ATP2B2, TAX1BP3, WASHC5, NUMBL, APBB1, PAK3, LRRC4B, NDUFS1, ADK, SVIP, AGAP2, MTMR9, INPP5J, TRAP1, SCAI, USP5, EIF3A, SYT2, PIP5K1C, SUCLA2, AGPS, TTC1, NUDT3, DPYSL3, ILF2, AHNAK2, BAALC, FABP3, RPLP0, DHX9, GABRB2, CDC42EP1, FHL1, FAHD2B, RAB3C, CRIP2, GLUD1, NCAM1, KIAA1671, TTC7B, UQCRC1, MINK1, SMC1A, TFAM, GDA, RPS25, NUBPL, NAPG, STRADA, EPB41L3, TAPT1, PRRT2, HSPBP1, FKBP8, CHMP5, NDUFS8, CTNND2, STX7, SLC4A1, SYN2, GPM6A, SHROOM2, EPN1, RPS8, CORO1C, PGRMC1, TOMM34, ETFB, RUFY3, ARHGDIA, HSPA9, HNRNPD, CRYM, LONP1, ATL1, BCKDHA, PCYT2, SIRPA, PTPRN, TMSB10, NECAB2, MRPS22, ACTN2, MAL2, CAPNS1, CORO1A, PPFIA3, PYGM, USP8, RHOA, RAB3A, SLC12A5, MARCKS, PAFAH1B1, SLC7A8, NAPEPLD, KTN1, AKT3, RAB33A, VGF, ADAM22, CNRIP1, ANP32A, SPARCL1, DGLUCY, WDR44, PIP4K2B, PTPRK, GOLGA7B, SEPTIN6, ACOT9, TMX3, PRKACA, FTO, ECI2, TPI1, RPS26, RTN1, PTK2B, CAMK2G, NDUFS5, DKK3, PRKCG, NT5DC3, TSLIG3B, RAB22A, ACSL6, PTGES2, GUCY1A2, CNDP2, RLBP1, NRCAM, CCAR2, SCFD1, LOC102724594, RHOT1, SLC25A25, ACSS1, MAPK3, CPNE5, IQSEC1, HDHD2, LRPPRC, ACAA2, PEX5L, STXBP5, CKB, OLFM3, NDUFB10, TXN, ABHD10, CCZ1, CD44, PGM2L1, LY6H, NPTXR, CHN1, BCAP31, MYH9, ABCF1, NDUFV2, VPS28, EMC7, TBC1D24, RPSA, DEK, AKAP12, WIPI2, CAP1, CRMP1, UQCRC2, GNAI2, USP19, ACOX1, BIN1, PRNP, PTGDS, MAPRE2, DNAJB4, MT1E, COX7A2L, PTPRD, ABCA2, UBA2, RABGGTB, DPP10, FABP7, DDX17, TPR, PSMD6, MAPK1, PLPBP, PDE4D, NDUFV1, LYNX1, EFR3A, PPT1, HSPA4, AMPH, GRSF1, GIT1, MAIP1, SLC25A22, ARL2, ATAD3A, SLC2A13, DPYSL4, OGDH, CLCC1, FTL, STRAP, STUM, PPP1CC, ABLIM3, DBNL, CS, ME3, MYEF2, GDAP1L1, HAPLN4, SFXN3, JPT1, GSTT2B, SGSM1, TGM2, TRAPPC11, PAK1, HNRNPH1, RTN4, TXNL1, RAP2A, CPT2, CAMK2D, G3BP2, SF3B4, TMT1A, ATP6V1H, CAPZA2, KCNAB2, RPS13, TPP2, CMAS, VPS26B, BCAT1, ATAT1, EPRS1, SCN2A, GNG2, GRB2, ABAT, GNB2, CSNK1E, CFH, PCCB, MAP2K4, CDH13, PPP3CB, KCNC1, PAFAH1B3, TMSB4X, DSTN, ALDOA, MARK2, IGSF8, GLUL, CNTN1, PVALB, SH3GL3, VCP, ADD1, LRRC59, PHB1, CEP170B, SLC25A12, NPTX1, FH, ATP5F1A, XRCC5, PAK2, COX6B1, GPRC5B, RPL13, LIMK1, TXNDC12

Column: CTM2-15-e70449-s002.xlsx-Table_S17-Unnamed_203
Genes (286): VCAN, FABP3, HNRNPD, CRMP1, MACF1, SNCG, LGI1, NDUFS1, MAP1B, GPRIN1, NUDT3, ACSL6, CYC1, ELOB, AK5, USP19, CHL1, WDR44, INPP5J, PAK3, CUL5, PSMD13, BROX, TPP2, MTARC2, SLC7A8, TPI1, WASHC5, KIF5C, LY6H, BCAP31, NECAB2, IQSEC1, PLEKHB1, PTPRK, NDUFS3, CAMK2G, UFC1, NRCAM, COPZ1, HAPLN4, VARS1, CAPG, ATL1, ITPR1, PIP5K1C, PYGM, DENR, PSMD11, ACOX1, PAFAH1B1, AGPS, VGF, B2M, GRB2, UQCRC1, SNRPA1, GHITM, USP5, PRKCG, OGDH, FAHD1, MAP4, LRP1, LONP1, CAMK2D, STUM, OPTN, AQP1, TBCD, TOMM34, ANP32A, CTNND2, LDHA, COL18A1, KIAA1671, FXYD6, PREPL, ASS1, ARF4, MRPL10, HSPB1, STX7, PSMA2, NGEF, RGS7, BTF3L4, HINT2, HBD, CEP170B, CRIP2, CAPNS1, TMT1A, WDR82, AKT3, PVALB, MCU, BAALC, TBC1D10B, NCKIPSD, RDX, EIF2S1, KNDC1, NCAM1, NDUFB10, SPTBN1, EPN1, SULT4A1, CAMKK2, STXBP6, MAP2, JAM3, RYR2, MINK1, RHOT1, PAFAH1B3, NDUFS4, PSAT1, KPNB1, CRACDL, FBLN1, HERC1, UGP2, MTURN, SLC2A13, XRCC5, LHPP, SYT2, CA1, USP47, DSTN, NADK2, RPS10, CARMIL2, RAP1GAP2, PSMD6, RNPEP, TTC7B, TMEM263, ANAPC7, NEDD8, MAP4K4, RTCA, FH, DBI, AGAP2, RECQL, C2CD2L, AMPH, IVD, CDC50A, LASP1, PRKDC, TAX1BP3, EIF3D, RPL10, CAP1, ARHGDIA, ADD1, PCYOX1, LRPPRC, MOBP, EPN2, LPP, PCDH9, DHX9, LAMTOR5, RHOA, TARS1, EPHA4, DBNL, FBXL16, SEC16A, SMAP2, MPP1, DNAJB2, PGLS, PTPRZ1, SYNPO, ACTN2, ARPC2, UQCRC2, NAPG, MAP1A, PPT1, AKAP12, RAB6A, BSN, TUBA8, PRDX1, NHERF1, DGLUCY, HSPA9, UQCRFS1, CHORDC1, CKB, NDUFA13, MAPRE2, AIDA, MARK2, GUCY1B1, TMSB10, AKR1C3, FKBP8, MT-ATP8, MRPS22, CCAR2, KBTBD11, SEC24C, ABHD10, ACP1, CNTN1, COX6C, PRRT1, DPYSL3, RASGRF1, PPM1F, FHL1, EIF4H, NCEH1, ALDOA, FLII, CELF1, DLGAP1, PCYT2, HEPACAM, RPS15, SCAI, MARCKS, HSPA4L, MAPT, NDUFA9, PFAS, JPT1, SLC25A25, NDUFV1, NIPSNAP3A, NECTIN1, CLASP1, NLGN3, NTNG2, RAD23B, COXFA4, KCNAB2, NCAM2, SLC12A5, GIT2, ACLY, PHKA1, LSM1, DKK3, FSCN1, CAPZA2, NUMBL, RIDA, ACSS1, A1BG, AHNAK2, OPHN1, COX7B, DCLK1, COPA, OMG, PPAT, TAPT1, PCDH1, ESYT1, PRKCA, MARS1, CST3, FECH, PC, TXN, PPP2R5D, BCAT1, HIP1R, LRRC57, CAT, SYNJ1, F13A1, AK3, PGRMC1, FUS, CHM, GNG2, MAPK1

Column: CTM2-15-e70449-s002.xlsx-Table_S17-Unnamed_210
Genes (155): RTCA, NFASC, CS, LYNX1, NAPEPLD, NDUFA13, REEP5, HNRNPA1, SF3B3, NRCAM, NDUFC2, PLXNA4, MAP7D1, CNTNAP4, FSCN1, TTC7B, KPNB1, APP, RAB22A, GSTO1, NLGN3, APMAP, GNA11, ATP6V1C1, EXOC4, KCNC1, CRYAB, SCN1A, PPP6R3, PAK3, UCHL5, RPN1, NECAB2, CNTNAP2, EIF3A, HTT, CPT1A, KHSRP, HEBP1, MTARC2, BAALC, MAP1A, SAFB, PTPRN, PAFAH1B3, CRACDL, CAMK1, ATP1A1, PAFAH1B1, UCHL3, L1CAM, ERLEC1, VGF, ATP2A2, RNF7, PRRC2A, PPFIA3, PSMB5, GGT7, SLC39A10, BCKDHA, VDAC2, HERC1, MCTS1, ISLR2, BIN1, NCAN, ATXN2L, AKT3, PAICS, CRYM, RHBDD2, CLU, GGA1, CAP2, CHORDC1, ARFIP1, MYO5A, ARFGEF1, HSPA2, BSCL2, PC, AK2, HNRNPA3, TMPO, GIT1, RAP1GAP2, NPTXR, DYNC1LI2, GUCY1A2, CADPS, ESYT2, H2AZ2, ABLIM3, UBL4A, AKR1A1, OGDH, CD47, PRXL2A, CHM, NCEH1, EIF2S1, GABRB2, DKK3, DPP10, NECAP1, AGPS, ACADVL, UQCRC1, ATAT1, CDH13, CLCC1, TMEM65, HNRNPH1, PPOX, GPSM1, USP14, LRP1, UQCRC2, OMG, AMPH, SERINC1, GHITM, OGA, TGM2, GLOD4, SCAMP5, MECP2, EPN1, HMGCS1, NDUFV1, MIA3, TXNDC17, RAB3GAP2, SERPINF1, ESYT1, SPART, REXO2, CAMK4, ALDH2, BCAS1, HINT1, DNM1L, CCZ1, CD82, MRPS9, SRSF2, PICK1, JAM3, BSN, GOLGA7B, PPM1F, RASGRF2, SRM, CHMP4B

Column: CTM2-15-e70449-s002.xlsx-Table_S17-Unnamed_217
Genes (154): HADHB, BIN1, GUCY1A2, OSGEP, OGDHL, ARHGEF9, USP19, PSMC6, IGLL5, RPL26L1, LTA4H, CZIB, NACA, USP5, NDUFA12, CNTNAP2, RASGRF1, FLNB, FTH1, ATP1A1, OSBP, THY1, USP8, RAB3GAP2, VPS26A, PIP4K2B, DKK3, CHORDC1, SHROOM2, TSG101, STX6, FASTKD2, ALDH5A1, APP, PLBD2, UCHL3, CAPG, PC, CHM, ACAA2, MDH1, NDUFB6, SEPTIN7, AKR7A2, PSMC3, CAMK1, LMBRD2, CRYM, ERC1, PPM1H, RLBP1, DLD, ALDH6A1, ITPR1, TAGLN, AQP1, IDH2, TFAM, TMEM94, MECR, UQCRC2, SLC2A13, ASS1, RBP1, PEX19, PHF24, DDRGK1, LSAMP, TMEM263, PCSK1N, NDUFV1, PAK3, MAP4, PDE4D, VCP, FNTA, TAPT1, NDUFB10, NECAB2, FSCN1, ARFGEF1, JAM3, CDH13, PSMF1, RASGRF2, VGF, CKB, DNM3, PPFIA3, NDUFC2, CCT5, HUWE1, TERF2IP, NDUFA2, DNM1L, HAPLN4, BAALC, GNA11, CSNK1E, MT1E, ATP9A, IQSEC2, RNASET2, TJP1, HAPLN1, REEP5, UQCRC1, RPSA, CC2D1A, NAMPT, P2RY12, OGDH, SRCIN1, ANXA11, DST, USP47, NNT, NECAP1, PAFAH1B3, DYNC1LI2, ABLIM3, CS, FBLN1, EIF2S1, HEBP2, LAMTOR5, ACADVL, NPTXR, NDUFS1, PDE1A, PSMA2, L1CAM, RAB22A, AGT, VIM, CRYAB, ALDH2, FMR1, CSNK2B, CMAS, PTPRK, PLCB1, REXO2, NDUFA13, RUFY3, SNAPIN, EPHX1, SUCLA2, ARFGEF3, MPP1, WASHC3, LUZP1, MOBP, EPN1
